Paper: PMC11437189
Source: Rummagene, which extracts columns of genes from supplementary tables. Genes are given as human symbols even where the study used another organism, and not in the table's order.

Column: 41598_2024_Article_72720.nxml-Table_1-Genes; 41598_2024_Article_72720.nxml-Table_2-Genes
Genes (19): MAPK14, NLRP3, CRH, PRKAB1, PRKAA1, IL1B, IL6, MAPK12, MAPK13, CCL2, PRKAA2, CARTPT, TNF, PPARD, MAPK11, TXNIP, CXCL8, PPARG, ICAM1
